Paper: PMC12324644
Source: Rummagene, which extracts columns of genes from supplementary tables. Genes are given as human symbols even where the study used another organism, and not in the table's order.

Column: media-2.xlsx-Sheet1-ICI-pretreatment
Genes (15): CALHM6, CCL4L2, CD3D, CD8A, GBP5, GZMA, GZMK, H2BC10, H3C8, ITGAL, KCNK6, PARVG, PIK3CD, VANGL2, ZDHHC7

Column: media-2.xlsx-Sheet1-Recurrence
Genes (7): ACMSD, DPYS, EIF4EBP1, MYOCOS, PRKAA2, SLC67A1, TMEM9

Column: media-2.xlsx-Sheet1-Common_w_Goswami
Genes (7): CD3D, CD8A, GZMA, GZMK, IL7R, ITGAL, PIK3CD

Column: media-2.xlsx-Sheet1-Increased_w_ICI
Genes (6): CD3D, CD8A, GZMA, GZMK, IL7R, ITGAL
